Gene lists read by software from the paper's tables and supplementary files (Rummagene). Names were converted to human gene symbols, whatever the organism studied; row order is not kept.

Genes (5): CXCL8, IL10, IL6, TLR4, TNF
Column: fphar-15-1477680.nxml-TABLE_1-Gene_name

Paper: PMC11527716
